Gene lists read by software from the paper's tables and supplementary files (Rummagene). Names were converted to human gene symbols, whatever the organism studied; row order is not kept.

Genes (6): PPIB, THY1, SFRP1, TGFBI, COL16A1, BGN
Column: fgene-11-01006.nxml--mRNA; fgene-11-01006.nxml--Ensemble_ID
Caption: 1 and two as protective mRNAs (PPIB and BGN; 0 < HR < 1) (**Table 3**)  The detailed information of six prognostic mRNAs significantly associated with overall survival in patients with ovarian cancerENSG00000120708ENSG00000104332ENSG00000084636ENSG00000154096ENSG00000166794ENSG00000182492

Paper: PMC7593580
